Gene lists read by software from the paper's tables and supplementary files (Rummagene). Names were converted to human gene symbols, whatever the organism studied; row order is not kept.

Genes (1024): AAAS, AARS1, ABAT, ABCC3, ABCC5, ABCE1, ABCF2, ABCG1, ABHD12, ABTB1, ACAA2, ACAT2, ACHE, ACOX2, ACSS1, ACTG2, ACTL6A, ACVR1, ADAM15, ADAP1, ADAR, ADCY3, ADCY9, ADIPOR2, ADIRF, AHCTF1, AHR, AHSA1, AIMP1, AIMP2, AIRE, ALDH3B2, ALDH4A1, ALDH6A1, ALDOA, ALG8, ALPP, AMD1, AMFR, AMPD2, ANAPC1, ANK3, ANKRD36, ANKRD36B, ANXA2, AP1S1, AP4B1, APOBEC3A, APP, APPBP2, AREG, ARHGAP12, ARHGEF16, ARL3, ARMCX3, ARNT, ARNT2, ARPC5, ASF1B, ASNS, ASPM, ATAD2, ATF5, ATG10, ATP2A2, ATP6V0A2, ATP6V0A4, ATP6V1B1, ATP6V1G1, ATRX, AURKA, AURKB, AXIN1, B4GALNT1, B4GALT2, BAK1, BATF, BAZ1A, BCAR3, BCAS1, BCAS2, BCAS3, BCKDHB, BCL2, BCL2L1, BCL6, BCS1L, BFSP2, BIK, BIRC5, BLMH, BLVRB, BLZF1, BMP7, BNIPL, BOP1, BRD8, BRI3BP, BRIX1, BTG1, BTG2, BUB1, BUB1B, BUB3, BUD23, C11orf24, C1QTNF6, C6orf141, CA12, CA2, CAD, CALM1, CALML5, CAMK1D, CAMK2G, CAPN1, CAPZA1, CASP6, CBR3, CBX5, CBX6, CCDC120, CCDC85B, CCDC88C, CCNA2, CCNB1, CCNB2, CCND1, CCNE2, CCNF, CCNG1, CCT5, CCT7, CD151, CD24, CD55, CD9, CDC14B, CDC20, CDC45, CDCA4, CDCA5, CDCA7, CDCA8, CDK2, CDK4, CDK5RAP2, CDKN2B, CDKN3, CDR2, CDT1, CDV3, CEACAM6, CEBPD, CELSR2, CEMIP2, CENPA, CENPM, CENPN, CEP135, CEP55, CERK, CFAP68, CGN, CHAF1B, CHD6, CHEK1, CHPT1, CIRBP, CIT, CKAP5, CKB, CKLF, CKS1B, CKS2, CLMN, CLN3, CLTC, CLU, CMC2, CMKLR2, COBL, COMT, CPE, CRABP2, CREB3L4, CREBBP, CRIM1, CRIP2, CRKL, CSAD, CSE1L, CSK, CSNK1A1, CSRNP1, CSRP1, CSTA, CTDSP2, CTNNA1, CTNNAL1, CTPS1, CTR9, CTSA, CTSL, CTXN1, CUL4B, CXXC5, CYB5R1, CYP1B1, CYP2J2, CYP4F11, CYP4F3, CYRIB, DAPP1, DCAF11, DCAF4, DCLRE1B, DDAH1, DDX10, DDX18, DDX21, DDX39A, DDX56, DENND11, DGKZ, DHCR7, DHODH, DHRS2, DHX33, DHX34, DHX37, DHX9, DIABLO, DKC1, DKK1, DLGAP5, DLX3, DMC1, DNAJA1, DNAJB9, DNAJC15, DNAJC9, DOK1, DONSON, DPH2, DPM2, DPYSL2, DPYSL4, DTNA, DTYMK, DUSP1, DUSP5, DUT, DYNLT3, E2F2, E2F6, EAPP, ECI1, EDN1, EEF1E1, EFEMP1, EFNA1, EFNB2, EGR1, EHD1, EIF3A, EIF3B, EIF4A2, EIF4B, EIF5A, EIF5B, ELF1, ELOVL5, ELOVL6, EML2, EMP2, ENC1, ENTR1, EPCAM, EPS8L2, ERBB3, ERH, ERLIN1, ERRFI1, ESPL1, ETFA, EXO1, EXOSC5, EXOSC8, EXOSC9, EZH2, FADS1, FAM20C, FAM216A, FANCG, FARSA, FBXL6, FBXO5, FEN1, FEZ2, FGFR4, FGFRL1, FHOD1, FKBP14, FKBP4, FKBP5, FLVCR2, FNBP1, FOS, FOXA1, FOXI1, FOXM1, FOXN3, FTH1, FUT8, FZD2, GAB2, GABARAPL2, GABPB2, GADD45B, GAL, GARRE1, GART, GCH1, GCSH, GDF15, GEMIN4, GEMIN6, GFOD1, GFRA1, GINS2, GLA, GLI4, GLRX5, GMNN, GNL2, GNPNAT1, GOLGA2, GPER1, GPRC5A, GPRC5C, GPSM2, GRAMD1A, GREB1, GRN, GTF2H2, GTF2H4, GTPBP3, GTPBP4, H1-10, H1-2, H2AC18, H2AC20, H2AC25, H2AC6, H2AC8, H2AX, H2AZ1, H2AZ2, H2BC21, H2BC5, H3C10, H3C4, H4C3, H4C8, HADH, HADHB, HCAR1, HDGFL3, HELLS, HELZ2, HILPDA, HLA-DRB5, HMGB1, HMGB2, HMGCR, HNRNPAB, HNRNPH1, HNRNPK, HNRNPR, HNRNPU, HOMER2, HOXC6, HPRT1, HPS5, HSD17B7, HSP90AA1, HSPA14, HSPA8, HSPB8, HSPD1, HSPE1, HSPH1, ICA1, ICAM3, ID2, ID3, IDI1, IDS, IER3, IFI6, IFRD1, IFRD2, IFT88, IGBP1, IGFBP4, IL17RB, IL18, ILF3, IMP4, INHBB, INIP, INSIG1, IPO4, IQCN, IQGAP3, IRF1, IRF2BPL, IRF7, IRF9, ISG15, ISG20, ISOC1, ITCH, ITGA2, ITGAE, ITM2B, JAK1, JARID2, JPT1, JUP, KCNH6, KCNK15, KCNK6, KCTD6, KDM5B, KIF11, KIF14, KIF20A, KIF23, KIF2C, KIF4A, KIFC1, KIFC3, KLF4, KLHDC2, KLHL28, KMT5B, KNTC1, KPNA2, KRT86, KTN1, KYNU, LAMB1, LARS1, LBR, LDHA, LETMD1, LGALS3, LGALS8, LGTN, LIG1, LIMA1, LMCD1, LMNB1, LMNB2, LRP10, LRP8, LRR1, LRRC2, LTBP1, LTC4S, MACF1, MAD2L2, MAEA, MANF, MAT2A, MAT2B, MATN2, MB, MCCC1, MCL1, MCM10, MCM2, MCM3, MCM4, MCM5, MCM7, MCM8, MDC1, MEGF6, MELK, METTL1, MGP, MICAL3, MICB, MIDEAS, MIMS2, MIS18A, MKI67, MKKS, MLEC, MMP17, MPHOSPH10, MPZL2, MRPL10, MRPL15, MRPL17, MRPL18, MRPL45, MRPS2, MRPS34, MSH3, MSX2, MT1H, MT1X, MT2A, MTFP1, MTHFD1L, MTPN, MUC1, MVD, MXD3, MXD4, MYB, MYBBP1A, MYBL2, MYC, MYH14, MYH9, MYO1B, MYO6, MYOF, N4BP2, NAE1, NARF, NBR1, NCAPH, NCOA3, NCOA7, NDC80, NDRG1, NDUFAF4, NDUFC2, NEBL, NETO2, NFATC3, NFKBIA, NHERF1, NHP2, NIFK, NIP7, NKD2, NLN, NME1, NMNAT1, NOC3L, NOLC1, NOP14, NOP16, NOP58, NOTCH1, NPDC1, NPEPL1, NPM3, NQO1, NR2C2AP, NR2F2, NR4A2, NRBP1, NRDC, NRIP1, NRM, NT5C3A, NT5DC3, NT5E, NTMT1, NUBPL, NUCB2, NUCLEOLIN, NUDC, NUDT1, NUDT4, NUP107, NUP155, NUP205, NUSAP1, NXT1, OCLN, OGG1, OIP5, OLFM1, OPTN, ORC1, OSBPL2, OSBPL7, OSGIN1, OSR2, OSTF1, OVOL2, PA2G4, PABPC3, PACSIN1, PAICS, PAK1IP1, PARP1, PAWR, PBK, PCGF6, PCLAF, PCNA, PCSK6, PDCD11, PDCD5, PDCL3, PDIA3, PDLIM5, PDZK1, PFAS, PFDN5, PGLYRP2, PHACTR2, PHF5A, PHGDH, PHLDA2, PIGP, PIK3R1, PINK1, PIP4K2A, PIP4K2B, PISD, PITPNC1, PKM, PLAAT3, PLAU, PLEKHF2, PLEKHH1, PLK1, PLK4, PLLP, PLOD2, PLOD3, PLPBP, PLPP2, PLXNB2, PMEPA1, PMM2, PMP22, PMPCB, POGLUT1, POLA2, POLD1, POLD2, POLD3, POLE2, POLE3, POLH, POLQ, POLR1B, POLR1C, POLR1G, POLR2D, POLR3K, PPAN, PPAT, PPIA, PPIF, PPIL1, PPME1, PPP1R3C, PPP2R2A, PPP2R2C, PPRC1, PPT1, PRC1, PRICKLE2, PRIM1, PRKCH, PRKDC, PRMT5, PRNP, PROM2, PRPF4, PRR3, PRRC2A, PRSS23, PRSS8, PSMA6, PSMD11, PSMD2, PSMG1, PSRC1, PTGES2, PTPRF, PTPRK, PTRH2, PTTG1, PTTG2, PUM3, PUS1, PWP2, PXDN, PYCR1, PYGL, R3HDM1, RAB24, RAB26, RAB31, RAB5IF, RAB6A, RAB9A, RACGAP1, RAD51AP1, RAD51B, RAD51C, RAD54L, RAD9A, RAI14, RAMP1, RANBP1, RAPGEFL1, RARA, RARG, RASD1, RBBP8, RBBP8NL, RBM14, RCAN1, RCC1, RCL1, RECQL4, RERE, RERG, RFC2, RFC3, RFC4, RFTN1, RFX5, RGL2, RGS16, RHBDF1, RHOBTB3, RHOC, RHOD, RIOK1, RNASEH2A, RNF130, RNPS1, RPL13, RPL13A, RPL21, RPL26, RPL34, RPL37, RPL7, RPL8, RPL9, RPP40, RPS13, RPS18, RPS6KA5, RRM1, RRM2, RRP12, RRS1, RUVBL1, RUVBL2, RXRA, S100A10, S100A11, S100A16, S100A6, SAC3D1, SACK1D, SAT1, SCARB1, SCARB2, SCFD2, SCIN, SDC1, SDF2L1, SEC63, SEH1L, SELENBP1, SEMA3C, SERPINA3, SERPINB1, SFXN1, SFXN2, SFXN4, SGCG, SH3BGRL, SH3BP4, SH3YL1, SHCBP1, SIAH2, SIGMAR1, SIL1, SIVA1, SKP2, SLC12A7, SLC17A5, SLC19A1, SLC1A5, SLC22A23, SLC22A5, SLC25A1, SLC25A15, SLC25A19, SLC25A25, SLC25A28, SLC25A29, SLC26A11, SLC26A2, SLC26A4, SLC27A2, SLC27A5, SLC29A1, SLC2A10, SLC2A8, SLC35A1, SLC35B1, SLC35D2, SLC38A1, SLC38A2, SLC3A2, SLC44A2, SLC44A4, SLC67A1, SLC6A14, SLC7A11, SLC7A5, SLC9A1, SLF2, SLX9, SMG1, SMN1, SNAPC1, SNAPIN, SNRNP25, SNRNP35, SNRPA1, SOX3, SOX4, SPAG5, SPDEF, SPINT1, SPTSSB, SQLE, SQOR, SQSTM1, SREBF1, SRF, SRM, SRPRB, SRSF2, SRSF7, SSBP2, SSRP1, ST3GAL1, ST7, STAG2, STAP2, STAT2, STC1, STMN1, STOM, STON1, STT3A, STXBP4, SUCLG1, SUPT16H, SURF6, SUV39H2, SVIL, SYAP1, SYT12, SYTL2, TACC1, TADA3, TAF7, TAF9, TAPBP, TATDN1, TAX1BP1, TCF7, TCOF1, TEF, TEP1, TFAM, TFAP2C, TFDP1, TFF1, TFPI, TFRC, TGIF2, THBS1, TIMELESS, TIMM21, TIMP3, TJP2, TK1, TLE2, TLN2, TM7SF2, TMBIM4, TMC4, TMEM165, TMEM167B, TMEM97, TMPO, TMSB4X, TNFRSF11B, TNFRSF12A, TNFRSF21, TNFRSF25, TNS3, TOB1, TOM1L2, TOMM40, TOP2A, TOPBP1, TP53INP1, TPBG, TPD52L1, TPM1, TPX2, TRA2A, TRAFD1, TRAM2, TRAP1, TREX1, TREX2, TRIM24, TRIM28, TRIM4, TRIM58, TRIM74, TRIP10, TRIP13, TROAP, TSC22D1, TSC22D3, TSC22D4, TSEN34, TSKU, TSPAN5, TSPAN9, TSPO, TTC39A, TTF2, TTK, TUBA1C, TUBB, TUBB6, TUBG1, TUFT1, TWF1, TWNK, TXNIP, TYMS, UBE2C, UBE2H, UBE2S, UBE2T, UBIAD1, UCHL5, UGCG, UGDH, UGT1A8, UHRF1, UNC119, UPF3B, UPK2, UQCC2, USP14, USP6, UTP3, UTP4, VAMP5, VAMP8, VMP1, VPS41, VTCN1, WASHC3, WBP1, WDHD1, WDR12, WDR4, WDR46, WDR5, WWC1, WWP1, XBP1, XPC, XPO4, XPOT, XRCC2, XRCC5, YARS1, YPEL5, YWHAH, ZDHHC14, ZDHHC7, ZER1, ZFP36L1, ZFYVE1, ZMYND19, ZNF136, ZNF14, ZNF217, ZNF239, ZNF26, ZNF277, ZNF33A, ZNF358, ZNF430, ZNF440, ZNF454, ZNF473, ZNF581, ZSWIM8, ZWINT, ZYX
Column: 1471-2105-9-S2-S12-S2.xls-ZR75_1_QUA_P4_cluster_named-Search_key
Caption: progression and inhibition of cell death [3,4] and changes in cell metabolism and function [**2**]  Additional file 2: Selected gene listSelected gene list corresponding to the cluster analysis shown in Figure 2 and 3. Each gene is accompanied by its measured signal over time (data shows average log2 ratios, normalized with quantile method). Genes with one or more missing points are listed at the bottom, since the clustering software could not include them in the analysis  Click here for file

Paper: PMC2323661
